Paper: PMC8438301
Gene lists read by software from the paper's tables and supplementary files (Rummagene). Names were converted to human gene symbols, whatever the organism studied; row order is not kept.

Column: fonc-11-682129.nxml--Effector_aptamer
Caption: bispecific aptamers potentially applicable to the glioblastoma and its associated microenvironment is presented in **Table 2**  Summary of bispecific aptamers applicable to the glioblastoma treatmentCD28VEGFCD44Liver cancer specific TLS11aosteopontinSLUG/NRP1Mucin 1ICOSPTK7c–MET
Genes (6): CD28, CD44, ICOS, PTK7, SPP1, VEGFA
